Paper: PMC4302736
Gene lists read by software from the paper's tables and supplementary files (Rummagene). Names were converted to human gene symbols, whatever the organism studied; row order is not kept.

Column: v1.xml-Table_1-Mutation
Genes (10): NOTCH1, POT1, SAMHD1, EGR2, DDX3X, SF3B1, PRDM1, FBXW7, ATM, BIRC3
